Gene lists read by software from the paper's tables and supplementary files (Rummagene). Names were converted to human gene symbols, whatever the organism studied; row order is not kept.

Genes (11): ATP5MK, BLNK, C12orf75, CD24, EIF2S3, MS4A1, RGS13, RPL21, RPL23A, RPLP0, TCL1A
Column: oncotarget-07-72197.nxml--Gene_Symbol
Caption: cells were expressed at lower levels in LP-DLBCL than in conventional DLBCL, including MS4A1 (CD**2**)  Top 15 genes down regulated in LP-DLBCL compared with conventional DLBCLCD24MT-TL2RGS13RPLP0MS4A1MT-TPTCL1ABLNKRPL23AUSMG5RPL12P1C12orf75RPL21EIF2S3MT-TM

Paper: PMC5342154
